Paper: PMC9808629
Gene lists read by software from the paper's tables and supplementary files (Rummagene). Names were converted to human gene symbols, whatever the organism studied; row order is not kept.

Column: supp_gr.276488.121_Supplemental_Table_S4.xlsx-Table_S4-Table_S4_Sex_differences_in_the_rate_of_nonsynonymous_somatic_mutations_on_the_X-chromosome
Caption: Supplemental Material
Genes (605): FMR1, ARMCX6, OPN1LW, ZC4H2, ZFP92, RHOXF2, PHEX, FATE1, FAM47A, EMD, ACOT9, CFAP47, INTS6L, GUCY2F, ARMCX2, CHM, HMGN5, HDX, PDZD4, EFNB1, HPRT1, MXRA5, ELF4, EOLA1, NLGN3, RAB41, NYX, TMEM35A, BTK, ANOS1, NALF2, DKC1, VCX3B, ZNF185, MAGEB3, NAP1L2, SHROOM4, TSC22D3, MAGEA8, ARHGAP6, RPGR, PIGA, VCF2, ZNF75D, GPRASP3, MAGEA10, FOXP3, PLXNB3, NUDT11, ARHGEF9, GPRASP1, NUDT10, VAMP7, TCEANC, ZDHHC15, PBDC1, SPANXN3, MED14, RGN, FAM120C, CNKSR2, SRPX, SLC16A2, WWC3, TBC1D25, VEGFD, MAGEC3, TBL1X, PDHA1, TGIF2LX, ATP1B4, LHFPL1, G6PD, CCDC22, RBMX2, IDH3G, XKRX, RTL3, LDOC1, RTL9, ZRSR2, MAGEB16, ARMCX5, NOX1, TCEAL5, SPANXN1, PHKA1, MAGED2, DMD, IL1RAPL2, TMLHE, MID1, SH2D1A, CCDC120, PHKA2, PIM2, WAS, DGAT2L6, PPEF1, CT55, SLITRK2, FRMPD4, ZCCHC12, CITED1, SLC6A8, CXorf58, UPRT, SLC10A3, TSPAN7, AKAP4, FAAH2, DUSP9, NLGN4X, SLC25A5, SLC25A53, TSPYL2, RP2, ARR3, DACH2, PCDH11X, SERPINA7, SAT1, AWAT2, GRIA3, IRS4, HEPH, ZNF674, IDS, NRK, FAM133A, DCX, SYAP1, RENBP, LONRF3, ASB9, MTMR8, RAB33A, GPR50, IL1RAPL1, SYP, FAM199X, HSD17B10, RAP2C, CTPS2, GSPT2, TXLNG, MAGIX, NONO, TKTL1, GRPR, GLRA2, CXCR3, KLF8, ADGRG2, FTHL17, ARMCX4, RBM41, RBMX, GPR173, OCRL, ATP2B3, GDPD2, USP51, UTP14A, ATRX, IGBP1, ASB11, PGAM4, POF1B, RAI2, THOC2, ZXDA, CBLL2, BRCC3, PGRMC1, TEX13B, XK, DNASE1L1, DNAAF6, SLITRK4, MAGEE1, ATP11C, GEMIN8, MORC4, ARHGEF6, PRR32, ADGRG4, SSX5, FOXR2, SH3KBP1, TCEAL6, MAGEA4, MAGEC1, CXorf65, OTC, AFF2, CTAG2, TRO, RAB39B, PHF8, USP11, SLC25A43, LRCH2, DIAPH2, KDM5C, ZNF280C, ARHGAP36, RPA4, PFKFB1, SH3BGRL, HTR2C, P2RY4, SUV39H1, MAGEB10, AR, GABRQ, MAGT1, SLC6A14, ZNF157, ARSF, SSX3, VSIG1, MAP7D2, FGF13, TENT5D, WDR13, H2BW1, STK26, ARX, BCLAF3, IL13RA2, MBTPS2, TAF7L, SAGE1, PNPLA4, TRMT2B, MAOB, BMP15, CHRDL1, CETN2, FAM9B, GABRA3, MID1IP1, BMX, RAB40A, SCML2, MAGEB2, RNF113A, ACSL4, ESX1, FOXO4, FAM3A, YIPF6, PDK3, ZMYM3, TBC1D8B, RNF128, MAGEA1, RTL4, GPR119, PAGE2, SLC25A14, FRMD7, HMGB3, RTL8B, GRIPAP1, PNCK, ARMCX1, DDX3X, RBBP7, ZNF41, CXorf38, COL4A5, TENM1, DDX53, ABCB7, TSPAN6, PTCHD1, FUNDC2, MSN, IQSEC2, ITIH6, AMER1, KIAA1210, ZFX, OGT, CASK, MORF4L2, FAM47B, OR13H1, UBA1, SYN1, GPR34, MAGED1, EIF2S3, CYLC1, WNK3, CACNA1F, ITGB1BP2, TCEAL4, LANCL3, ARL13A, GDI1, FTSJ1, FAM9A, PGK1, GPM6B, NUP62CL, ZCCHC18, WDR44, RRAGB, PHF6, SPIN4, PRRG1, PAK3, MSL3, ZXDB, MECP2, TFE3, TNMD, NSDHL, SMC1A, BCOR, PPP1R3F, ZC3H12B, SPANXN2, ALAS2, SSX7, ARAF, MID2, PRKX, ACTRT1, IL2RG, APOO, GAB3, PQBP1, SLC9A6, JADE3, UBE2A, MED12, TAF9B, SLC7A3, ZDHHC9, HTATSF1, HS6ST2, F9, CT47B1, OTUD5, SHROOM2, GABRE, TMEM187, EDA, CDKL5, MAGEA11, KCND1, SCML1, POU3F4, RTL5, KLHL15, TMEM164, OTUD6A, SRPK3, CD40LG, FMR1NB, TASL, MPP1, ACE2, MAGEB4, AIFM1, PAGE5, DLG3, GPR143, CSAG1, NEXMIF, IL13RA1, ARHGAP4, YY2, GPR174, TCEAL2, LAS1L, NAA10, KIF4A, CYBB, COL4A6, PRDX4, FANCB, ATG4A, GYG2, USP26, STEEP1, GK, PLP1, GLUD2, FAM50A, ATP6AP1, ARMCX3, RS1, RLIM, ENOX2, PNMA5, RPS6KA6, ZIC3, IRAK1, KCNE5, DCAF8L1, L1CAM, TBX22, GATA1, ARSL, ERAS, CSTF2, GCNA, UPF3B, ATXN3L, TFDP3, MAOA, PIR, PLS3, XPNPEP2, BGN, CENPI, STARD8, PORCN, ZCCHC13, SOX3, P2RY10, PRICKLE3, KLHL34, MCTS1, EGFL6, F8, CA5B, CDX4, BCAP31, CPXCR1, TLR8, ERCC6L, HUWE1, WDR45, PLXNA3, SATL1, CLIC2, AWAT1, NHS, LAMP2, SPIN3, CXorf66, MAGEH1, SASH3, PNMA3, PCDH19, FAM47C, ZBTB33, GPC4, PRRG3, PJA1, NKAP, TLR7, DCAF8L2, ARSH, BRS3, HDAC6, XAGE5, SMS, RPS6KA3, MAGEA3, SYTL5, RAB9B, MAGEC2, LUZP4, RTL8A, ARSD, FLNA, ABCD1, AGTR2, ZMAT1, LPAR4, DRP2, VSIG4, BEND2, TRPC5, ZNF711, SYTL4, OPHN1, ZNF630, HCCS, AMELX, TREX2, ITM2A, BCORL1, RIBC1, EFHC2, TIMM17B, GJB1, GPC3, NXF3, FGD1, HCFC1, C1GALT1C1, AMMECR1, SLC35A2, PABIR3, KDM6A, PUDP, DCAF12L2, CLCN5, ASB12, RBM10, RPL10, KLHL13, CYSLTR1, ZNF81, H2BW2, SOWAHD, DUSP21, TCEAL3, GNL3L, GLA, AKAP14, AVPR2, CHST7, PCYT1B, UBQLN2, MOSPD2, DCAF12L1, MAGEE2, ATP6AP2, REPS2, NAP1L3, CUL4B, MBNL3, SSX1, RPS4X, RBMXL3, PRPS2, MAP7D3, GPKOW, KRABD4, HAUS7, DOCK11, TMEM47, HNRNPH2, MAGEB6, CCNB3, STAG2, ELK1, USP9X, GPR82, TAB3, TMEM255A, GPRASP2, CFP, CNGA2, MAMLD1, HDAC8, TEX11, SMARCA1, SLC9A7, SRPX2, TAF1, XIAP, CLDN2, CDK16, CLCN4, MAGEB1, PRPS1, APEX2, PLP2, NKRF, CD99L2, KLHL4, PASD1, SLC38A5, EOLA2, GAGE10, IGSF1, ZNF182, GPR101, TMEM185A, AMOT, CAPN6, RHOXF1, MAGEB18, ALG13, MTM1, POLA1, MTMR1, RAB40AL, NR0B1, MAGEA12, BEX1, EDA2R, ATP7A, FHL1, STS, OFD1, PABPC5, EBP, VGLL1, PAGE1, MCF2, ZNF449, BRWD3, CCDC160, MAGEA6
